Gene lists read by software from the paper's tables and supplementary files (Rummagene). Names were converted to human gene symbols, whatever the organism studied; row order is not kept.

Genes (16): FBXO47, FIGN, CFAP44, M1AP, HOXA5, RNF39, MAP3K6, CCDC185, SORBS2, GABBR1, HSPB9, HLA-DPB1, HOXA4, GNAS, TRIM31, WNK4
Column: dyaf067.nxml-Table_4-Nearest_gene

Genes (14): RPH3AL, MMP10, OR4E2, CCDC185, DCST2, ZFP57, CIMAP2, PRDM8, ASCL2, CCDC169, KIAA0930, S100A13, SLC43A2, JSRP1
Column: dyaf067.nxml-Table_6-Nearest_gene

Paper: PMC12106279
